Source: Rummagene, which extracts columns of genes from supplementary tables. Genes are given as human symbols even where the study used another organism, and not in the table's order.

Genes (7): NFYB, XBP1, GAPDH, NFYA, NFYC, MANF, ATF6
Column: WJSC-12-633.nxml--Gene
Caption: used in this study were obtained from Invitrogen. Primer sequences are listed in Table **1**  Primers used for real-time quantitative reverse transcription polymerase chain reaction analysisMANFPDGF-AAXBP1ATF6iNOSArg1NF-YANF-YBNF-YCmiR-30a*GAPDHU6

Paper: PMC7415242
